Paper: PMC11141903
Source: Rummagene, which extracts columns of genes from supplementary tables. Genes are given as human symbols even where the study used another organism, and not in the table's order.

Column: jciinsight-9-174783-s006.pdf-6-ASXL1
Genes (13): BRCC3, DNMT3A, CBL, CSF3R, BCOR, CREBBP, CUX1, CTCF, CEBPA, CSF1R, CALR, BRAF, BCORL1

Column: jciinsight-9-174783-s006.pdf-6-ETV6
Genes (13): GATA2, EZH2, JAK3, KMT2A, IDH2, GNB1, KDM6A, KIT, IDH1, JAK2, KRAS, FLT3, GNAS

Column: jciinsight-9-174783-s006.pdf-6-MPL
Genes (13): NRAS, PIGA, RAD21, PTEN, PTPN11, RUNX1, PPM1D, PRPF40B, PHF6, MYD88, NOTCH1, SETBP1, NPM1

Column: jciinsight-9-174783-s006.pdf-6-SF1
Genes (13): TET2, STAG2, SMC3, U2AF2, U2AF1, ZRSR2, TP53, SF3A1, SF3B1, SRSF2, STAT3, WT1, SMC1A

Column: jciinsight-9-174783-s006.pdf-7-Unnamed_0
Genes (8): CBL, CALR, BRCC3, BCOR, BRAF, CEBPA, BCORL1, ASXL1

Column: jciinsight-9-174783-s006.pdf-8-CSF1R
Genes (14): EZH2, CSF3R, GATA2, IDH2, CTCF, FLT3, DNMT3A, JAK3, ETV6, GNB1, IDH1, CUX1, GNAS, JAK2

Column: jciinsight-9-174783-s006.pdf-9-KDM6A
Genes (16): PTPN11, PTEN, KRAS, KIT, RAD21, NPM1, PPM1D, MYD88, NOTCH1, KMT2A, PRPF40B, MPL, PIGA, PHF6, NRAS, RUNX1

Column: jciinsight-9-174783-s006.pdf-10-Unnamed_0
Genes (15): STAG2, SMC1A, SF1, U2AF2, SRSF2, STAT3, TP53, ZRSR2, U2AF1, SF3A1, SMC3, SF3B1, TET2, WT1, SETBP1

Column: jciinsight-9-174783-s007.xls-Figure-S1-Gene; jciinsight-9-174783-s007.xls-Figure-S2-Gene
Genes (11): DNMT3A, KDM6A, STAT3, EZH2, KRAS, TET2, ASXL1, CBL, PPM1D, TP53, GNAS
